Source: Rummagene, which extracts columns of genes from supplementary tables. Genes are given as human symbols even where the study used another organism, and not in the table's order.

Genes (6): ACKR2, CENPX, DIO3, DIO2, MAB21L3, UBA7
Column: JHE2018-8087624.nxml--Dataset
Caption: was computed after the 3D reconstruction using ImFusion and MeVisLab and is presented in **Table 4**  Volume comparison of 2D segmented and 3D reconstructed thyroid to ground truth in cm3D1D2D3D4D5D6D7D8D9D10Average

Paper: PMC6174763
